Paper: PMC12463683
Gene lists read by software from the paper's tables and supplementary files (Rummagene). Names were converted to human gene symbols, whatever the organism studied; row order is not kept.

Column: CTM2-15-e70465-s003.xlsx-Supplementary_Table_2-Supplementary_Table_2_Top_100_gene_weight_in_each_DGA_signature
Genes (95): ACAD11 ALPK2 AMDHD1 ARHGAP42 ASPA CABP1 CCDC150 CCDC89 CD200 CEP162 CEP43 CFAP206 CLDN2 CLIC4 CLVS2 CPO CSMD2 CUBN CYP2J2 DAB2 DHFR2 DIRAS2 DISP1 DNAH7 DNAI4 DZIP1 ENPP3 EPHA7 ERCC5 FAT4 FRMD4B FZD4 GGT1 GIT2 GLYATL2 GSTA1 GSTA4 GUCY1A1 HAO2 HNMT HSD3B2 IRX3 KATNAL1 KDR KIAA1671 LGALS2 LMO2 LPAR6 LRP2 LRRK2 MEF2C MTMR11 MYLIP N4BP2L1 NAT8 NEK11 NGEF NRP1 ODAD4 PCDHB14 PLEKHA2 PLIN2 PLSCR4 PROS1 RBMS2 REP15 RGL1 RHOBTB1 RIGI RIT1 RMND1 SATB2 SLC22A13 SLC22A2 SLCO4C1 SMPDL3A SYNE1 TMCC1 TMEM26 TNFAIP6 TRIM10 TRPA1 TSPAN18 TTC21B TTC28 TTLL7 UPB1 USH1C VANGL1 VCAM1 WASF1 WDR33 ZNF184 ZNF395 ZNF638

Column: CTM2-15-e70465-s003.xlsx-Supplementary_Table_2-Unnamed_2
Genes (96): AAGAB ACTR3B ADGRF1 ANKRD30A ANKRD30B ANKRD9 ARL4D ATP6V0B B3GNT8 BACE2 BMPR1B BORCS5 C1orf226 CCNO COQ2 COX5A COXFA4 CPEB1 CYCS DHRS2 DIRAS1 DKKL1 EEF1A2 EHF EMC8 EPB41L4B EPN3 ESRP1 FGFBP1 FKBP4 FOXA1 FSCN2 FXYD3 GDE1 GLB1 GOT2 GPR87 GPRC5A GRHL2 GYG1 HAGHL HCN2 HIGD1A HMGA1 HPRT1 HSPH1 IDH3A IL1RN IL20RA INSIG1 KCNG3 KCNJ11 KLHL25 KLK4 KRT13 KRT5 LITAF LYPD6B METRNL MPV17L2 MRPS17 NECAB3 OGFOD1 PGLYRP2 PIGT PPIF PRSS22 PSME3 PYY RAB25 RAB5IF RHEB RIMS4 S100A5 SACK1B SCNN1A SERPINA3 SFN SINHCAF SIX4 SLBP SLC25A3 SLC4A3 SLC6A16 SPTBN2 SVIP TFCP2L1 TFF1 TIMM10B TIMM8A TIPE3 TJP3 TMEM61 UPP1 UQCRFS1 WFDC2

Column: CTM2-15-e70465-s003.xlsx-Supplementary_Table_2-Unnamed_4
Genes (90): ABCA12 AGBL3 ALDH3A2 ALPL AOX1 APLF AQP4 ARHGAP42 ARID2 ASPG ATP13A4 B3GLCT BMP2 C17orf107 C1QL4 CABP1 CAMKMT CAV1 CCL28 CDK14 CEP43 CFAP58 CHST9 CIB4 CLDN2 CREB5 ENPP3 FOXP2 FPGT FSTL3 GABRB3 GDPD1 HOXA4 IFNLR1 IL1RAPL2 IRF2BP2 KCTD4 KISS1R KLF8 KRABD3 LHFPL3 LHX8 MDM2 MGAM MTARC1 MYO3A NKAIN1 NWD1 NXNL2 P3H2 PARP16 PMP22 POLR3GL PRKN PRXL2A RADX RAG1 RASSF6 RERG RGS7 RGS9 RINL SCGB1D2 SCGN SGSM1 SLC10A2 SLC15A4 SLC17A3 SLC22A24 SLC26A9 SLC35E3 SLC35F2 SLITRK5 SNAP25 SPAG1 SPRYD7 SQOR SYDE2 TAF4B TAL2 TARS3 TBC1D8B TCEA3 TEX15 TRIM55 TRIM6 UGT1A6 VXN WDR17 ZNF491

Column: CTM2-15-e70465-s003.xlsx-Supplementary_Table_2-Unnamed_6
Genes (95): AACS AARD ACSF3 ACTR8 ANO5 ANXA3 ARHGEF4 ATRNL1 BAG2 BDH1 C1orf74 C2 CAPN5 CCDC181 CCNO CFAP65 CHN2 CHST10 CMYA5 COL17A1 CPS1 CSPG5 CYB5R2 CYP2C18 DBN1 DGAT2 DLGAP1 DSP DTX3 EPS8L3 FBLN7 FBXO41 FGD1 FMO5 FOXP4 GALNT5 GLB1L3 GOLM1 HMGB3 IGSF22 KCNK15 LPAR1 LRFN3 LRRC43 MAP3K9 MCUB MROH8 NACAD NEIL1 NPR2 NUP93 PHETA2 PHYHD1 PI4K2A PIAS2 PIGR PPIF PRKAR1B PRR15L PTPRN2 QTMAN RAB15 RALGPS1 REEP2 RGS22 RHOBTB3 RIBC2 RIC3 RIMS4 SCG5 SDR42E1 SFXN5 SHBG SLC15A1 SLC2A10 SLC49A3 SLC6A20 SPTBN2 STIMATE STK33 STRIP2 SUSD1 SYN1 TCEAL3 TFDP2 THPO TMPRSS3 TMPRSS6 TRIM17 TTC23 UGT3A2 ZDHHC2 ZNF280B ZNF662 ZNF853

Column: CTM2-15-e70465-s003.xlsx-Supplementary_Table_2-Unnamed_8
Genes (94): ABCG8 ACAT2 ADAM11 AP4M1 APEX1 ARL2 B3GNT8 BABAM2 BECN1 BMPR1B C9 C9orf57 CCDC127 CCT2 CDC16 CFAP299 CIAO1 CINP CPLX4 CRB1 CYP24A1 CYP2C9 DBI DLK2 DQX1 EIF2B1 EIF2B2 EYA1 FBXW10 FDFT1 FRG2 FRG2B FTH1 FUT5 GIT2 GLT1D1 GPR27 GTF2H1 HMCES IFT52 INTS10 LEMD1 LHX8 LRRC73 MAD2L1BP MRPS23 MTNR1A NDNF NEB NELFE NOP56 NSG2 NT5C3B OR13J1 PCID2 PDE1A PGAP2 PHEX PHGDH PLSCR2 POM121L2 POU4F1 PRDX6 PRPH PRSS12 PSORS1C1 RHO RPL23 RPL23A RPUSD4 SLC35B2 SNRPC SOHLH2 SOX3 SP8 SPINK2 SRD5A2 SRRD TBC1D26 TDRD3 TEX30 TFPI TGM3 TIMCC TLCD1 TMEM253 TPK1 TSEN34 UBL4A UNG UROC1 UTP6 VDAC2 WNK4

Column: CTM2-15-e70465-s003.xlsx-Supplementary_Table_2-Unnamed_10
Genes (95): AADAT ADCY8 AGL AKT3 ALMS1 AMT ARHGAP21 ARHGEF37 ARID4B ASAP2 BCAP29 BMI1 BOD1L1 CCND1 CLEC18A CLEC18B CLEC18C CMYA5 CNTNAP5 COX20 CXCL12 FAM120A FBXL16 FLRT3 FRMD1 FRMPD2 GANC GCNT4 GLS2 GNPDA2 GUF1 IBA57 IFFO2 IGIP KCNN1 KCTD16 KIAA0232 KIAA1217 LMO4 LRIF1 LRRC7 LRRC8B MAN2B2 MFAP3L MLEC NIPBL PDXP PHF6 PIAS2 PKP4 PLCH2 PPIP5K1 PPME1 RAB28 RAPGEF2 RNF183 SCRN3 SHISA9 SLC23A1 SLC46A1 SLC6A19 SOX9 SYNE2 SYNM TIGD7 TLCD3A TMEM174 TPSG1 TTC3 UNC13B VN1R1 VPS13A WDFY3 ZIK1 ZNF132 ZNF155 ZNF175 ZNF222 ZNF234 ZNF274 ZNF284 ZNF304 ZNF418 ZNF419 ZNF426 ZNF471 ZNF543 ZNF544 ZNF547 ZNF549 ZNF551 ZNF586 ZNF749 ZNF75A ZNF773

Column: CTM2-15-e70465-s003.xlsx-Supplementary_Table_2-Unnamed_12
Genes (93): ACTL8 ALOX5 ANGPTL3 ANGPTL7 APBA2 ARL9 ARX B4GALT5 CACNB3 CCNO CERS2 CISD1 CNTF COQ8B CRYBB3 CSPG5 CYP2C9 DCDC2 DIO1 DUSP10 EEF1A2 ELAC2 EPB41 EPHA10 EPS8L3 F10 F5 FKBP11 FOXN1 FOXP4 GJB4 GJB5 GPR153 GUCY2D HAUS6 HCN4 HGSNAT IL20RB IL40 ISM1 KCNJ13 KCNMB4 KRT77 KY LEAP2 LHCGR LHX2 MAP6D1 MDK MGAT4B MNX1 MOCOS MYCBP MYO1A NEFL NHSL3 NIT2 NPPC NRSN1 PABPC4 PDSS1 PGLYRP4 PITX1 PLEKHA5 PPIF PRDM12 PRKAR1B RAB6B REG3G RGS20 SACK1H SEPTIN3 SH2D5 SLC45A3 SLC4A3 SLC6A20 SLC75A1 SNORC SPTBN2 SSH3 STRIP2 SYNGR2 TCF12 TLCD1 TMEM63B TPSG1 TRIM29 TTC39A UBR4 UGT1A10 VANGL2 YBX1 ZNF648

Column: CTM2-15-e70465-s003.xlsx-Supplementary_Table_2-Unnamed_14
Genes (96): AK7 AKAP6 ALPL APLF AQP4 ARSK ASXL3 BBS7 BCAR3 BDNF CA11 CAMK2N1 CFL2 CGRRF1 CHST9 CLMN CNST CPD CTH CYP39A1 DLG2 DNAJC18 ENDOD1 FAM234B FAM47E FBXO33 GGT7 GNAI1 HOXA4 HOXD1 HOXD8 IFNLR1 INPP5F INSYN2B JADE3 KCTD14 KIF16B KYAT1 LHFPL3 LIN52 LIN7A MAGEH1 MANSC1 MASP1 MATCAP2 MBIP MCC MIPOL1 MTSS1 NEMP2 NKIRAS1 NOVA1 NSUN7 NUBPL P3H2 PALM2AKAP2 PDZD2 PGAP1 POLR3GL PPP1R13B RADX RAG1 RBM23 RCN2 RGS9 RLN2 RNF157 RNF43 SETBP1 SGCE SLC35D4 SNAP25 SNX18 STARD4 STEAP1 STEAP2 STXBP1 SUGCT SULT1C4 TACC1 TFPI TGFBR3 THRB THSD7A TMEM97 TNFRSF19 TOX4 TRHDE TXNDC16 UBE3D UBR7 ZDHHC15 ZFP37 ZHX1 ZNF433 ZNF549

Column: CTM2-15-e70465-s003.xlsx-Supplementary_Table_2-Unnamed_16
Genes (88): ABHD1 ACAA2 ACBD4 ADSS1 ALDH3A2 AMDHD1 AMN ANG AQP7 ARHGEF10L ASPRV1 BPHL C1QL4 CABLES1 CDK18 CES3 CIDEB CLDN3 CLDN4 CLEC18A CLEC18B CLEC18C CMBL CNNM3 CRY2 CYP4A11 DARS1 ECHDC3 FAAH FAM219B FBP1 FBXL16 G6PC1 GPER1 HAAO HOXA4 HS1BP3 HYI IMPA2 KLHL32 MAP7 MAPT MLXIPL MOAP1 MTHFD1 MTMR11 MUC4 MXI1 NLRP6 NOXA1 NPR3 NR1D1 NRTN NRXN2 ODAD4 PATZ1 PCBP1 PDE9A PDK2 PEBP1 PEG10 PMM1 PNMA6A PTGR2 REN RFX2 RIT1 RORC SCGB1D2 SCGN SETD3 SGSM1 SLC22A11 SLC22A12 SLC22A24 SLC25A42 SMTNL2 TCEA3 THRA TMED8 TMEM18 TNK1 TOLLIP TUFT1 UCN3 VAT1 VPS37D ZNF768

Column: CTM2-15-e70465-s003.xlsx-Supplementary_Table_2-Unnamed_18
Genes (97): ABCA6 ACP3 ADAMTS3 ALDH1A3 ANKRD35 ARPC2 ATG7 BASP1 BEND6 C1orf21 CASP3 CCDC170 CCL19 CCL21 CCSAP CDCP1 CELF2 CEP41 CLIP4 CMTM6 COQ2 DENND2B DIPK1A DSE EDEM1 ENOX2 ERC2 ETV5 F3 FBXO32 FMOD FRAT1 FZD2 GCNT1 GFPT2 GLT8D1 HARBI1 HSD11B1 IGF1 IKBKE IL2RA ITGBL1 ITPRIPL2 KCTD12 KIAA0513 LEF1 LOXL1 LPCAT2 LPIN1 LRP8 LUM LY96 MACROH2A1 MAN1C1 MCOLN2 ME1 MKX MLH1 MMP7 MOCOS MOXD1 MSL3 NAV3 NINJ2 NKD1 NPTXR PALLD PAQR8 PBX3 PI15 PLA2G4A PLB1 PPIC PSD3 RNF175 SEPTIN6 SERPINF1 SIMC1 SKAP1 SNAP23 STIMATE STK17A TENT5B TLR2 TLR5 TM6SF1 TMEM119 TMEM229B TMEM268 TMEM86A TRANK1 TTC39C UBE2E1 UBE2E2 UBP1 ZBTB47 ZNF101
